Paper: PMC2975567
Gene lists read by software from the paper's tables and supplementary files (Rummagene). Names were converted to human gene symbols, whatever the organism studied; row order is not kept.

Column: v1.xml-Table_2-SNP_Type
Genes (12): CALM2 CEP120 GOSR2 HMGA2 LOXL1 MEIS2 PALMD PDE3A SLC25A46 SRR TSR1 WWOX
